Paper: PMC13748621
Source: Rummagene, which extracts columns of genes from supplementary tables. Genes are given as human symbols even where the study used another organism, and not in the table's order.

Column: 41467_2026_79055_MOESM5_ESM.xlsx-Tabelle1-Supplementary_Data_3_YAP1_downstream_genes_dysregulated_in_293T_cells_expressing_TBP1-106_106Q_compared_TBP_38Q; 41467_2026_79055_MOESM5_ESM.xlsx-Tabelle1-Unnamed_1
Genes (89): ACADSB, ACLY, ACSF2, ACTA2, ADAMTS1, ALDH1A2, APLP2, ATP6V1D, AURKB, BRD4, CAPN1, CCN1, CCN2, CDC20, CDH1, CDK1, CEP85, CIT, CLDN1, COL2A1, COL3A1, COL6A1, CPT2, CTSD, CTSL, CYP1A1, EGR1, EGR2, EHD1, FBXO32, FDPS, FN1, FOS, FOSB, FOXM1, FTL, GADD45A, HLA-B, IFI6, IFIT1, IFIT2, IGF2, IGFBP4, INHBA, LOX, LOXL2, MAP1LC3B, MATR3, MCM6, MRE11, NLRC4, NRDE2, NUPR1, PIM2, PKM, PLK2, PLOD2, PMEPA1, PTEN, PTGFR, PTK7, RPL12, RPL13A, RPL14, RPL19, RPL26, RPL27A, RPL31, RPL3L, RPL5, RPS10, RPS14, RPS15A, RPS25, RPS27A, RPS6, RPS7, S1PR3, SGK1, SMAD7, SNAI2, TERT, TIMP2, TNIP2, TP73, TRAF6, TTC8, UHRF1, XIAP

Column: 41467_2026_79055_MOESM10_ESM.xlsx-Fig_6-Unnamed_26
Genes (16): ACADM, ACLY, APEX1, APRT, COPS2, CTNNA1, ELOB, IRS4, KPNB1, ME2, PDHA1, PEPD, PSMD2, RAD23B, SNRPD3, WDR77

Column: 41467_2026_79055_MOESM10_ESM.xlsx-Fig_6-Unnamed_28
Genes (5): AMOT, RNPEP, RPL35, RPS11, RPS25

Column: 41467_2026_79055_MOESM10_ESM.xlsx-Fig_6-Unnamed_29
Genes (5): DNM2, LTA4H, NME1, RPL35A, RPL8

Column: 41467_2026_79055_MOESM10_ESM.xlsx-Fig_6-Unnamed_30
Genes (14): AKR1B1, ALDH7A1, CYCS, DARS2, DDX39B, DPYSL2, FKBP3, NIT2, SEPTIN7, SMC3, SMU1, SRRM2, TPR, VCL

Column: 41467_2026_79055_MOESM10_ESM.xlsx-Fig_6-Unnamed_32
Genes (16): ABCF1, ADSS2, ALDH1B1, ATP5PB, BUB3, CCT2, CUL4B, DDX21, NOC2L, RPL37A, RPS23, SEC22B, SEC23IP, SOD1, SRP68, UBA6

Column: 41467_2026_79055_MOESM10_ESM.xlsx-Fig_7-Fig_7d
Genes (144): ABCG4, ACACA, ACP1, ACTRT3, ADGRA3, AGO3, AKTIP, AMDHD1, AMOTL1, BCAM, BMAL1, BMP8A, C1orf162, C21orf58, CASTOR1, CCDC7, CCNB3, CCNO, CFAP210, CHGA, CHKA, CHRNB4, CHRNE, CHST3, CNN1, CNOT8, CRACDL, CRB1, CSKMT, CYB5D2, CYB5R5, CYP2J2, DENND1A, DHX36, DMRT3, DOK7, DPYSL4, ESYT2, EVI5, FAM89A, FAT1, FBXO21, FILIP1L, FKBP14, FRAS1, FZD3, GFRA2, GINS3, GNPTG, GRID2, GSK3B, GTF2A2, H4C14, HSPA1A, IPO5, IQUB, LARP1B, LIFR, LPGAT1, LRRC39, LRRC9, LRRTM4, LYRM9, MICALL2, MIIP, MT-ND1, MT-ND4, MT-ND4L, MT-ND5, MTR, MYOF, NECTIN3, NFIA, NLN, NOB1, NPIPB4, NRM, NTRK1, OAS3, P4HA3, PACC1, PACSIN1, PDCD6, PDLIM4, PEX11G, PIK3IP1, PLEKHA4, PLPP7, POLD4, PRKAR1B, PRXL2C, PTGFRN, RAP1A, RELL1, RGS11, RGS7, RNASEH2A, ROGDI, RPAP2, SEPTIN4, SERP1, SETD3, SGMS1, SLC13A3, SLC15A4, SLC17A5, SLC25A46, SLC9A5, SMIM1, SMIM10, SMTN, SNX18, SPTLC2, ST6GAL1, STX1B, STXBP3, SWT1, TBC1D12, TBC1D22B, TCERG1, TFB2M, THSD1, THSD4, TLL1, TMEM17, TMEM81, TNFRSF19, TNFRSF1A, TOGARAM2, TRIM36, TRIM66, TRMT44, TULP4, UBE3D, UCK2, URI1, USP11, VAC14, WNT8B, ZNF382, ZNF594, ZNF813, ZNF816, ZNF836

Column: 41467_2026_79055_MOESM10_ESM.xlsx-Fig_7-Unnamed_26
Genes (523): ABCC11, ABCC2, ABCC8, ABI2, ACAD8, ACCS, ACP2, ACSM3, ADAM22, ADARB1, ADCY10, ADGRL2, AFF1, AHCTF1, AIFM2, AKT1, ALKBH7, ALX1, ALYREF, AMER2, AMY2B, ANAPC2, ANGPT1, ANKRD36C, ANKRD50, AP3D1, APIP, ARCN1, ARHGAP20, ARHGAP21, ARHGAP5, ARL16, ARMCX6, ATAD2, ATIC, ATOH1, ATP6V0B, AUTS2, AXIN2, BAX, BBS10, BCKDHA, BCL2L13, BCL9L, BDNF, BEAN1, BECN1, BID, BLNK, BNIP1, BTBD3, C11orf96, C18orf54, C19orf73, C5orf24, C6orf52, CACNA1G, CACTIN, CADM4, CAMK2D, CAND1, CAPZB, CCDC191, CCDC30, CCDC89, CCNE1, CCNI, CCNT1, CCS, CDC37, CDC5L, CDH23, CDKAL1, CELSR2, CEP131, CFAP58, CFAP97, CHD2, CHST12, CKMT1A, CKS1B, CLCN7, CLDND2, CLGN, CLPTM1L, CLTB, CNDP2, CNIH1, CNOT1, CNPY2, COIL, COL5A1, COL9A1, COLQ, COPRS, COQ5, CORO6, CPD, CPLANE2, CPQ, CRPPA, CRYBG2, CRYGS, CS, CSAD, CSE1L, CSRP2, CTDNEP1, CTSH, CUTC, CYP2U1, DAB1, DBR1, DCBLD1, DCTN3, DCXR, DDX5, DDX50, DEK, DEPDC4, DGKQ, DHRS7, DNAH17, DNAJB6, DRC8, DRC9, DSC2, DSE, DTNA, DYNC2I1, DYRK1B, EDA, EDEM2, EEF1A1, EEF1E1, EFNB2, EGFL8, EGFR, EIF4B, EIF5B, ELAPOR2, ELFN1, ELL2, EML4, EML5, ENOPH1, ENPP3, EPHA3, EPHA8, EPOR, EPSTI1, ERCC6, ERMARD, F8A1, FAAP100, FAM20B, FAM227A, FARSB, FBXL5, FBXO36, FCHO2, FEM1B, FGFR2, FGFR4, FIBCD1, FKBPL, FNDC3A, FNIP1, FOXB1, FOXN2, FRK, FUS, GASK1A, GATA3, GCDH, GLYR1, GMEB2, GMPS, GNAL, GNG12, GOLT1B, GORASP2, GPER1, GPKOW, GPR180, GRAMD4, GSR, GTF2E2, GTF3C6, H2AC13, H4C16, HCFC2, HDAC7, HDIP1, HERC2, HFM1, HIC2, HMCN1, HMCN2, HMGXB4, HNRNPM, HOXB5, HS1BP3, HS3ST3B1, HSPA13, HSPA4L, IARS1, ICE2, IDH3B, IGDCC4, IGF2BP2, IGF2R, IMPA1, INAFM2, INHBB, INO80B, INPP5K, IRAK3, IRF2BPL, ISL1, ITGB1, IVD, JAG1, KAT2B, KAT6B, KATNAL2, KBTBD2, KCTD15, KDELR3, KIAA1328, KLC4, KLHL41, KPNA5, KRABD5, LANCL1, LCORL, LGR5, LHX1, LIAT1, LIN28B, LLGL1, LPIN3, LRCH4, LRRC10B, LRRC56, LRRC8B, LRRN2, LSS, LTBP1, LTBP3, LXN, LYSMD3, MAGED2, MAP4K4, MASTL, MBNL2, MCM10, MCM2, MCOLN3, MDK, MED22, MEGF10, MEGF6, MEIOC, METTL5, MKRN2, MLLT3, MOB2, MRAS, MROH1, MRPL19, MRPL33, MRPL39, MRPL50, MRPL57, MRPS18B, MRPS24, MRPS30, MSH6, MSL3, MSRB1, MTFP1, MTFR1, MTIF2, MTMR2, MTPAP, MVD, MYO18A, MYOM2, NACC2, NADSYN1, NCKAP5, NCLN, NECAP1, NEDD1, NELL1, NHLRC2, NKRF, NMUR1, NOL11, NOTCH2NLA, NOTCH2NLB, NOTUM, NPIPB6, NPLOC4, NPM2, NPTXR, NT5DC3, NTAQ1, NTRK2, NUDT22, NUDT9, NUP205, NUP210, NUSAP1, ODAD4, OIP5, OSGEPL1, OSTC, P3H2, PAN3, PAWR, PBDC1, PBLD, PCNT, PCOLCE2, PCSK7, PDAP1, PDE5A, PDIK1L, PDZD7, PEG10, PFDN5, PFKL, PGBD4, PIK3CB, PLAC1, PLAGL1, PLEKHF2, PLEKHG2, PLPBP, PLXNB1, POLD3, POLN, POLR2J, POMK, POPDC2, POT1, PPARG, PPHLN1, PPP1R13B, PPP1R1C, PPP2R2A, PPP3R1, PRDM12, PRDM6, PREP, PRICKLE1, PRKD3, PROSER1, PRPF31, PRRC1, PRRT4, PRSS36, PSD4, PSEN2, PSME2, PTAFR, PTAR1, PTH1R, PTPN13, PTPN6, PYCR1, PYROXD2, QARS1, QKI, RAB3IP, RABL2A, RAPGEFL1, RASGRF2, RAVER2, RBBP8, RBMS1, REPS1, RHNO1, RHOT1, RNF157, RNF168, RNF207, RNF227, RP9, RPA2, RPF1, RPL15, RPL17, RPN1, RPS6KA2, RPS6KA5, SAFB2, SAP30BP, SASS6, SCN3B, SEC24D, SEH1L, SELENOW, SENP7, SERAC1, SERP2, SETD7, SEZ6L2, SH3RF3, SH3YL1, SHLD3, SHMT1, SIAE, SIDT1, SKAP2, SKIC2, SKIC8, SLC1A4, SLC25A10, SLC30A4, SLC35A5, SLF1, SMCR8, SMIM8, SNAPC4, SNRNP25, SNRNP40, SNRNP48, SNRPA, SOCS5, SPART, SPG7, SPPL2B, SRI, SSPN, SSR2, ST7L, STK26, STX2, SYDE2, SYNRG, SYT3, TANC2, TANGO2, TARS1, TASP1, TCF12, TCIRG1, TEDC1, TES, TF, TGFB1, THG1L, TIMM29, TIMM8A, TIPARP, TIPRL, TMEM132B, TMEM139, TMEM184A, TMEM245, TMEM250, TMEM62, TMEM63A, TMEM68, TMEM69, TNC, TNFRSF21, TRIB2, TRIQK, TSHZ1, TSPAN10, TUBGCP3, TUT1, TYK2, UBALD1, UBE2D3, UBE3A, UBXN8, UCHL1, ULK1, UNC45A, UROS, USP12, USP30, VASH2, VDR, VGLL2, VMAC, VPS54, WDHD1, WDR45, WNT9B, XPO7, XPOT, XRN1, YIPF6, ZBED1, ZBTB11, ZBTB26, ZDHHC3, ZFP91, ZFYVE26, ZMAT1, ZNF138, ZNF16, ZNF184, ZNF23, ZNF24, ZNF260, ZNF266, ZNF273, ZNF276, ZNF358, ZNF423, ZNF561, ZNF593, ZNF616, ZNF629, ZNF652, ZSWIM8

Column: 41467_2026_79055_MOESM10_ESM.xlsx-Fig_7-Unnamed_27
Genes (551): ABCC4, ABCD2, ABHD14A, ACACB, ACADM, ACADSB, ACADVL, ACLY, ACOT9, ACTN2, ACTR2, ADAMTS1, ADAMTS13, ADAT3, ADCY3, ADD1, ADGRG2, AGA, AGAP4, AGO2, AKNA, ALDH1A2, ALG9, AMH, ANKRD26, ANKS1B, ANO10, ANO2, AP1B1, AP1G2, AP2B1, AP3B2, AP5S1, ARFGEF1, ARL2BP, ARL6IP5, ARMCX2, ARMH1, ARPC5L, ASAP3, ASL, ATAD1, ATP10D, ATP13A3, ATP1B3, ATP6V1D, ATP8B1, ATPAF2, ATXN1, ATXN10, AURKB, BDP1, BEX3, BEX5, BICD1, BICRA, BIVM, BLVRB, BNIP3, BNIP3L, BRCC3, BRD4, BRSK1, BTG2, BUD31, C11orf71, C1QL4, C22orf23, C6orf163, C9orf78, CABIN1, CACNB4, CAD, CALHM2, CAMK4, CAPNS1, CC2D1A, CCDC14, CCDC15, CCDC178, CCDC62, CCHCR1, CCND3, CD8A, CDC45, CDH15, CDHR1, CDK1, CDK5R2, CDKN2D, CENPN, CEP104, CEP135, CEP57L1, CFAP251, CHD1, CHIC1, CHORDC1, CHST1, CHTOP, CIT, CLBA1, CLDN1, CLHC1, CMIP, COA8, COPS8, CORO7, CPE, CPS1, CPSF4, CPT2, CREB5, CRYM, CSNK1E, CSRNP1, CST3, CTIF, CTNS, CWC22, CYCS, CYP27C1, CYP46A1, CZIB, DCP1A, DCUN1D3, DDB1, DDRGK1, DENND10, DGCR2, DGCR6L, DHCR24, DHRS2, DHX35, DLGAP4, DMTF1, DNAAF3, DNAI3, DNAJB1, DNAJC15, DNAJC28, DNAJC5, DOCK3, DOP1A, DPCD, DPH2, DPYSL2, DPYSL5, DUSP4, EBF4, EGFLAM, EHD4, EIF4G2, ELF4, ELOA, EMSY, ENTPD4, ENTPD5, EPB41L5, ESR2, EXOC8, EXOSC10, FAM149A, FAM222A, FAM32A, FAM81A, FAM86B2, FAN1, FANCA, FANCD2, FANK1, FARS2, FBXL4, FBXO46, FER, FKBP1A, FKRP, FNBP4, FOXO4, FUCA1, FUNDC1, FZD4, FZD5, GABRQ, GADD45A, GALK2, GALNT6, GAS2L3, GATAD2B, GCHFR, GFOD1, GFRA1, GHITM, GINM1, GIT2, GJA1, GJC1, GK5, GNAZ, GNG7, GNL1, GPAM, GPBP1, GRAMD1A, GTF2F1, GTF3C3, GUK1, GUSB, GYG1, H1-0, HADHA, HDDC2, HELB, HLA-DOA, HNRNPDL, HP1BP3, HRAS, HRK, HSBP1L1, HSD17B10, HSPH1, ICAM3, IFNAR2, IFRD1, IFT22, IFT54, IGSF10, IK, IKBKB, ING3, INHBA, IP6K2, IPO13, IQCK, IRAK2, ITSN1, JADE2, JAKMIP2, JMJD1C, KATNA1, KCNS1, KCTD10, KCTD11, KHDC4, KIF17, KLHL14, KLHL31, KLHL7, KMT2E, LAMA4, LAMTOR4, LBH, LCAT, LENG1, LENG8, LIAS, LMOD1, LOXL2, LPIN2, LRGUK, LRRC46, LRRC73, LRRK1, LSMEM1, LZTFL1, MANBAL, MAP1LC3B2, MAP3K12, MAP3K14, MAP3K3, MAP3K6, MAP6, MAP7D1, MAPK8, MARCHF6, MATCAP1, MATR3, MCCC1, MCM8, MED12, MED16, MED24, MELK, MELTF, METTL13, METTL21A, MIA3, MIS12, MLX, MN1, MPP2, MPV17L2, MRE11, MROH6, MRPL13, MRPS9, MSH4, MYO19, MYO1A, MYO1D, MYO3A, NANP, NBEAL1, NBPF10, NCAPH, NCR3LG1, NEU3, NFATC2IP, NFYA, NIBAN1, NKX3-1, NLGN1, NR1D1, NRDE2, NRG4, NSG1, NTPCR, NUBP1, NUDT1, NXT2, OAZ3, OPRL1, ORC6, OSCP1, OSGEP, OTUD1, OTUD3, OVGP1, P2RX2, PAQR5, PC, PCGF1, PDCD4, PDCL, PDE10A, PDE4D, PDIA2, PEBP1, PIGL, PIH1D2, PIM2, PISD, PKM, PLA2G15, PLAGL2, PLEKHG1, PLK3, PLPPR3, PMEPA1, PNISR, POFUT1, POLK, POLR3H, POSTN, PPM1H, PPP1CA, PPP2CB, PPP3CA, PRELID1, PRKCB, PRKN, PRKX, PRODH, PROSER3, PRSS53, PRXL2B, PTEN, PTGES3, PTK7, PTPRA, PTPRG, PTPRH, PTPRM, PUM1, PWWP3B, RAB11FIP4, RAB36, RAB3A, RAD23A, RAET1G, RAF1, RAP2B, RAPGEF3, RB1, RBM15, RBM25, RBM33, RBM5, RBMS3, RCAN1, RCCD1, RFC4, RFX2, RFX3, RGS10, RHCE, RIMS4, RNF144B, RNF169, RNF216, RNF40, ROR2, RPL12, RPL13A, RPL14, RPL19, RPL31, RPL32, RPL34, RPL5, RPS10, RPS25, RPS27A, RTF2, RXYLT1, SATL1, SCARA5, SEC14L5, SEMA6C, SEPSECS, SESN2, SETD5, SF3B5, SGO1, SIGMAR1, SLAIN1, SLC16A6, SLC22A23, SLC25A37, SLC30A3, SLC30A7, SLC35E4, SLC38A6, SLC39A1, SLC39A10, SLC43A1, SLC46A1, SLC9B1, SMAD7, SMC1B, SMKR1, SNAI2, SNCG, SORCS1, SOX4, SOX7, SPNS2, SPOCK1, SPSB1, SPSB2, SPTLC3, SSBP3, STAG3, STMN3, STN1, STRADA, STRBP, STX16, STX1A, STYX, SUCLG1, SUFU, SUGCT, SUPT5H, SUPT7L, SURF1, SYT11, SYT6, TAF1, TARS3, TBC1D14, TBC1D22A, TBC1D24, TCOF1, TDRD7, TEX264, TFDP2, TFPI, TFPI2, THAP9, TM6SF1, TMEM255A, TMEM268, TNFRSF12A, TNRC18, TNRC6A, TOR4A, TP53I3, TP53INP1, TRAPPC2L, TRIB3, TRIM21, TRIM25, TRIM56, TRIM62, TRIM68, TRIM7, TRMT10A, TRNT1, TSSK6, TTC38, TUT4, UBA3, UBE2T, ULBP2, UNC5A, UNC5B, UPK1B, USE1, USP2, USP42, USP53, UVRAG, VARS2, VASP, VCPKMT, VPS25, VPS37D, WDFY2, WDR19, WDR55, WDR93, WDR97, WDTC1, WIPF3, WLS, WSB1, ZBTB4, ZBTB8A, ZC2HC1C, ZDBF2, ZDHHC11, ZGRF1, ZIC1, ZNF142, ZNF169, ZNF280D, ZNF341, ZNF350, ZNF384, ZNF420, ZNF449, ZNF536, ZNF547, ZNF654, ZNF672, ZNF689, ZNF697, ZNF70, ZNF841, ZSWIM6

Column: 41467_2026_79055_MOESM10_ESM.xlsx-Fig_7-Unnamed_28
Genes (270): AARSD1, ABCC10, ACOX1, ACSF3, AGFG2, ALDH1A3, ALG10B, ALG12, AMHR2, ANK1, ARHGAP11B, ARHGEF18, ARHGEF19, ARHGEF4, ARRDC2, ATF7IP2, ATG14, ATP1B2, ATP8B3, ATXN7L3, BBS1, BBS12, BCAP31, BDKRB2, BIRC5, BLOC1S3, BRD3, CACNA2D3, CACNB3, CAMK2N1, CD14, CDC25C, CDC42EP4, CDCA2, CDCA7, CDK3, CDK5RAP2, CDKN1A, CELF3, CEP57, CFAP20, CFAP298, CHCHD1, CKLF-CMTM1, CLASRP, CLIP3, CLN3, CMPK1, CNP, COQ3, CPT1B, CSRP1, CTR9, CTSB, DDX47, DERL3, DNAH6, DNAH7, DNAJB2, DNAJC30, DUS4L-BCAP29, EHHADH, EIF2B3, ERLIN1, EXOG, FANCG, FBLN1, FBXO10, FBXO22, FBXO33, FLT4, FMNL1, FNDC3B, FOXA3, FOXL1, FRA10AC1, GAB3, GATAD2A, GCNA, GDF11, GEM, GGT7, GIPC3, GLDC, GLIS2, GLRX5, GOLGA8A, GPATCH3, GPHRB, GPR108, GPR35, GPT2, GSDMB, GSK3A, GXYLT1, H3C6, HERC3, HERPUD1, HIBCH, HLA-DMA, HNRNPAB, HOXB3, HPCAL4, HSPA5, IAH1, IFI27, INHBE, INTS12, IQGAP2, JMJD6, KCNK13, KCNQ4, KCTD2, KDR, KIF1A, KLHL21, KPNA2, LCA5L, LIME1, LIPG, LMBRD1, LPP, LRRC23, LSG1, MAGOH, MAP1S, MAP2K3, MAP3K5, METTL23, MEX3C, MFAP1, MIMS2, MNMIP1, MNS1, MPHOSPH8, MRPS10, MTTP, MXD1, MXD4, MYOM1, NAA60, NAT16, NBPF15, NFATC1, NFIB, NIPSNAP3B, NLE1, NOL3, NPAS3, NUCB1, NUMBL, OLFML2B, OSBPL6, PABPC1L, PAG1, PARP6, PAXX, PDXP, PHTF1, PIGV, PIP5KL1, PKMYT1, PLCXD2, PLEKHM1, PLEKHM3, PLSCR3, POLM, POR, POU3F1, POU3F2, PPP2R3A, PRADC1, PRPF39, PSMC3IP, PTBP2, PTPN2, RAB20, RAB7A, RAG1, RASSF9, RBM11, RBM14-RBM4, RDH12, RGS2, RHOU, RIMS3, RNF214, RPGRIP1L, RPS17, RTL9, SALL4, SAMM50, SAPCD1, SARS2, SCAF8, SCAND3, SDC1, SDCBP2, SERINC2, SERTAD1, SHC2, SHISAL2B, SIRT1, SLBP, SLC16A7, SLC25A44, SLC33A1, SLITRK5, SMIM10L2A, SNTB1, SOWAHA, SPATA25, SRRM1, SRRM2, SRSF1, SRSF12, SS18L1, ST3GAL6, STARD7, STARD9, STAT3, STMND1, STON2, STXBP2, SV2A, SYF2, TACC3, TAF1A, TAF1D, TBC1D13, TEAD4, TENT5B, TGFB2, THOC6, THUMPD2, TIMM17A, TK2, TLE6, TMEM121, TMEM161B, TMEM25, TMEM269, TMEM42, TMEM63C, TOLLIP, TOM1L2, TONSL, TOR1AIP1, TRADD, TRAF5, TTBK1, TTC13, TTLL1, TXNDC9, VMA22, WDR7, ZBTB3, ZBTB42, ZC3H14, ZDHHC6, ZDHHC7, ZNF207, ZNF226, ZNF35, ZNF354B, ZNF84, ZNF843, ZNG1C, ZPR1, ZSCAN26

Column: 41467_2026_79055_MOESM10_ESM.xlsx-Fig_7-Unnamed_29
Genes (12): CCN2, GALNT3, HEY1, MT-ATP6, MT-CO1, MT-CO2, MT-CO3, MT-CYB, MTRES1, RND1, SH2D4A, U2AF1L4

Column: 41467_2026_79055_MOESM10_ESM.xlsx-Fig_7-Unnamed_30
Genes (13): B3GALT1, CALHM5, DHFR2, GAL3ST4, GRIN2D, ID4, IGFBP7, KLF7, LTB4R, MT-ATP8, RFPL4A, TNIP2, ZNF83

Column: 41467_2026_79055_MOESM10_ESM.xlsx-Fig_7-Unnamed_31
Genes (11): COMMD1, CRIP2, DLG2, DNAH11, ID2, IFNLR1, IQCH, MT-ND2, PHYKPL, SAMD11, TNFSF9

Column: 41467_2026_79055_MOESM10_ESM.xlsx-Fig_7-Unnamed_32
Genes (135): ACTA2, AGPAT2, APC2, ARID3A, ARMC7, ASB3, ATOSA, ATXN1L, ATXN7, AVIL, BBS9, BPGM, BRMS1, BTAF1, BTN2A2, CBX4, CCDC177, CDK5RAP3, CELSR3, CENATAC, CUL4B, CYP2E1, DCAF16, DCAF8, DDX11, DDX39B, DDX55, DEF6, DELE1, DEPP1, DGCR8, DHRS1, DMKN, DNM1, DUSP8, EFHB, EHD3, ELK4, ENY2, FA2H, FANCC, FCGBP, FCRLB, FEM1C, FRAT1, FUBP1, FUT1, GABRR2, GATAD1, GET3, GLCE, GMPR2, GPR63, GPRASP1, GTPBP2, GUCA1B, GULP1, GVQW3, HMX1, HOXA7, HSF4, IFI6, IMMP1L, KAT2A, KCNJ2, KRT18, LEMD2, LUC7L3, MAML1, MAN2C1, MSRA, MTM1, MYL12A, MYL12B, MYO15B, MYO1E, MYSM1, N4BP2L2, NAA25, NBPF8, NECAP2, NKTR, OGFOD3, ORMDL2, PAX3, PAXBP1, PCYOX1, PFDN4, PINK1, PLK2, PLXDC1, PNP, PPP1R7, RABL2B, RASL11A, RBM41, RCC1L, RIMKLB, RIPK4, RIPPLY3, ROBO2, RPL26, RPL36A, RPL3L, RPS6KL1, RSKR, SEPHS1, SGK1, SLC12A4, SLC60A2, SMG9, SMIM7, SPINDOC, SRSF10, STING1, SYTL1, TCF7L2, TLCD4-RWDD3, TMEM179, TOMM5, TRAPPC6A, TRIM72, TSEN54, TST, UFL1, ULK3, USP5, XRCC2, ZBTB47, ZCCHC24, ZNF33B, ZNF587, ZNF608, ZNF738, ZNF8

Column: 41467_2026_79055_MOESM10_ESM.xlsx-Fig_7-Unnamed_33
Genes (20): ACR, ADSL, ARL17A, CCNB1IP1, CFAP43, EEF1A2, EGR2, EHD1, GADD45B, GRID2IP, H3C10, H3C2, HAP1, HM13, PLIN5, POLR2A, RLIM, SPIN3, UBA7, YARS1

Column: 41467_2026_79055_MOESM10_ESM.xlsx-Fig_7-Unnamed_34
Genes (386): AAAS, AASDH, ABAT, ABCD1, ABL2, ACAA1, ACAD11, ACSF2, ACTB, ADAMTS10, ADAT2, ADNP, AHNAK, AHNAK2, AKAP1, AKAP5, AKAP7, AKR1A1, ALCAM, ALDH4A1, ALDH7A1, ALDH8A1, ALLC, AMMECR1, ANKRD52, AP5Z1, APBB1, APLF, APLN, ARHGAP4, ARHGEF16, ARID2, ARRDC3, ARSJ, ASPNAT, ATF4, ATF6, ATF7IP, ATP6AP1, B2M, B4GALT1, BACE2, BHLHE41, BLMH, BLTP3B, BRD3OS, BTF3L4, BTK, C1orf122, C1orf216, C3, C8orf33, C9orf72, CABP1, CAMSAP3, CAPN5, CCDC159, CCDC24, CCDC8, CDH1, CDIP1, CDK18, CDO1, CEBPG, CEBPZOS, CENPH, CENPK, CEP20, CFAP184, CFAP300, CFAP418, CHAC1, CHCHD7, CLCC1, CMTM3, CNN2, COL3A1, COLEC11, COLGALT1, CORO2B, CPVL, CR2, CREB3L2, CRISPLD2, CRKL, CRTAP, CSNK2A1, CSPG5, CTSA, CTSD, CYP1A1, CYP4X1, DAP, DAP3, DCAF4L1, DCLRE1A, DDIT4L, DDN, DENND3, DGKZ, DISP3, DNAAF1, DNAAF8, DNAJC8, DRP2, DSC3, DSCC1, DYNLL2, DYSF, ECI1, EEF1D, EFCAB6, EIF3E, EIF3F, EIF3L, EIF4EBP1, EIF5A, EIPR1, ENO4, EOLA1, EPHB2, ERF, ESD, EXOC7, F8, FAM184B, FBLN5, FDPS, FDXR, FHIP2A, FIGN, FNTA, G6PD, GART, GDNF, GLT8D2, GLUL, GNE, GNPAT, GPC2, GPR137, GPR19, GRPEL2, GTF2A1, GTF2IRD1, H4C3, HAUS4, HCN4, HDGFL2, HEATR6, HES6, HLTF, HMGN5, HNRNPA1, HOOK2, HOXA11, HOXB9, HOXC10, HPSE, HSD17B6, IFT57, IGFBP4, IGFBP5, INSC, INTS1, IRS4, ITGA11, ITGA7, ITPRIPL1, IVNS1ABP, KAT5, KCNAB2, KCNJ14, KIAA0825, KIAA1958, KIF27, KIF2C, KIF3B, KLF15, KLF2, KLHL11, KLLN, KNDC1, KNTC1, LAMP1, LARS1, LATS1, LIMS2, LMO4, LOXL4, LPXN, LRIG2, LRP2, LRRC27, LRRC37A3, LRRC8D, LSM11, MAML2, MAOB, MAP1A, MAP3K15, MAP3K20, MAP7D3, MAPK6, MATK, MB21D2, MBNL3, MBOAT2, MED13L, MEGF8, MET, METAP1D, MIS18BP1, MOCOS, MRPL28, MRPL48, MSL2, MTCL2, MTF2, MYBL2, MYH10, MYNN, NAAA, NEB, NEFL, NEK11, NFATC2, NFE2L2, NOL9, NONO, NOP9, NPY1R, NSD3, NSUN3, NUP88, OBSL1, OSTN, OTULIN, OTX1, OXCT1, PANK3, PAPOLG, PARP10, PARP2, PATZ1, PBK, PCDH10, PCSK6, PDLIM1, PEX2, PFKFB2, PGAP6, PGM3, PIEZO1, PIGG, PIN1, PLA2G4C, PLEKHA3, PLEKHB1, PMVK, POFUT3, POLR1E, POLR2E, POPDC1, PPP1R12C, PPP2R3C, PRR14, PRRC2A, PSAT1, PSMG2, PTGFR, PTPA, PTTG1, PVR, RAB39A, RACK1, RARG, RBFOX3, RBM19, RBMXL1, RCOR2, RDM1, REEP2, RFC3, RGS20, RNF139, RNF152, RNF187, RORA, RPL22L1, RPL27A, RPS14, RPS15A, RPS6, RPS6KB2, RPS7, RSBN1L, RSL24D1, RTL5, RUNX1T1, RXRG, SCAMP4, SCN4B, SDSL, SELENBP1, SERHL2, SERTAD2, SLC12A2, SLC1A5, SLC25A21, SLC2A1, SLC38A10, SLC41A1, SLC6A9, SLC7A1, SLC7A5, SMAD9, SMC2, SMC3, SMIM13, SMN2, SNUPN, SPEF1, SREBF1, SSR1, SYNGR3, SYTL2, TAF12, TAF7L, TBC1D15, TBCD, TBPL1, TCEAL4, TCP11L2, TCTA, TDP1, TENM1, TFAP2A, TFAP2E, TGFB3, THOC2, TIMCC, TMEM14A, TMEM150A, TMEM221, TMEM256, TMEM54, TMX4, TNFRSF25, TNKS, TNS2, TOR3A, TP73, TRAF6, TRAPPC1, TRIM65, TRMT61A, TSC22D4, TUG1, UBA2, UBL7, UHRF1, ULBP1, UNG, USP45, VASH1, VCAN, VEZT, VPS53, WAC, WDR6, XIAP, XYLT1, YOD1, YPEL5, ZBED4, ZBTB48, ZBTB6, ZNF33A, ZNF446, ZNF506, ZNF507, ZNF512B, ZNF655, ZNF775, ZXDB

Column: 41467_2026_79055_MOESM10_ESM.xlsx-Fig_7-Unnamed_35
Genes (11): COL6A5, DENND1C, HSPA6, IGF2, LOX, LSR, MTHFD2, NR2E1, PLAUR, TNXB, TSPAN19

Column: 41467_2026_79055_MOESM10_ESM.xlsx-Fig_7-Unnamed_36
Genes (445): ABCA1, ABCA3, ABCA7, ABHD8, ACOT2, ACTA1, ADGRE5, ADGRF3, ADI1, AIFM1, AKR1B1, ALDH6A1, AMOT, ANXA1, AP2M1, AP4M1, APLP2, APOC1, APOE, AQP3, ARAF, ARF3, ARHGEF33, ARID4A, ARL4D, ARL6IP1, ARMH4, ARRDC4, ASF1B, ASNS, ATAD5, ATF5, ATP6V0D1, ATP6V0E2, ATP6V1E1, ATP6V1G1, ATXN2L, BACE1, BFSP1, BLTP3A, BORCS6, BRAF, C2orf69, CABLES2, CABYR, CACNA2D2, CALB2, CALM1, CALR, CAPN1, CARMIL2, CASS4, CATSPERE, CATSPERG, CAV1, CAVIN1, CCDC157, CCDC181, CCN1, CCNG2, CCNYL1, CD81, CD9, CDC20, CDC20B, CDC7, CDCA7L, CDK11B, CDK2AP1, CDK2AP2, CDK5, CDK7, CEBPA, CEP85, CETN2, CFL1, CHD3, CHEK1, CHML, CHMP1A, CKMT1B, CLU, CNOT4, CNPY4, COL27A1, COL2A1, COL5A2, COL6A1, CRELD2, CRTAC1, CRYZL1, CSRNP2, CTSL, CTSV, CX3CR1, CYB561A3, CYLD, DBI, DBNL, DDR2, DFFA, DGAT1, DIABLO, DLL4, DNAH3, DNAI4, DNAJA1, DNAJC22, DNASE1L1, DNMBP, DRAM2, DRC10, DRC3, DUSP1, DUSP5, DYNLL1, DYRK2, E2F8, ECHS1, EFNA5, EGR1, EGR3, EIF2S2, EIF4A3, EMC10, EN2, ENHO, ENPP2, EPRS1, ERBB2, ERFE, ERRFI1, EVI5L, EXO1, EXOSC8, FAM117A, FAM53C, FANCB, FBXO32, FGGY, FN1, FOS, FOSB, FOXJ1, FOXM1, FOXN4, FTH1, FTL, FTSJ3, GAB2, GAL, GALNT10, GALR2, GARS1, GBA1, GBE1, GGCT, GGN, GLA, GM2A, GNAI2, GPR137B, GPX1, GPX3, GRN, GSN, GSTCD, GTF2B, H1-2, H2AC11, H2AC25, H2AC6, H2BC11, H2BC12, H2BC17, H2BC18, H2BC21, H2BC26, H2BC4, H2BC5, H3-3B, H3C12, H4C8, HACE1, HADHB, HEXIM1, HLA-A, HLA-B, HLA-C, HSPBP1, HTRA2, HYOU1, IER2, IFIT1, IFIT2, IGFBP6, INTS7, IQCB1, ITGA8, JOSD2, JPT1, JSRP1, JUNB, KCNC4, KCTD5, KDM5B, KIF5A, KLF11, KLF4, KLF6, KNOP1, KRT8, KRTCAP2, L1CAM, LAMB2, LASP1, LETMD1, LGALS1, LMAN1, LPIN1, LRATD2, LRRC41, LRRC58, LRRC8A, LSM12, MAEA, MAFA, MAFF, MAP1LC3B, MAPRE1, MARCKSL1, MARS1, MBLAC1, MCM4, MCM6, MCOLN1, MCTS1, MDC1, MDM4, MED29, MEIS3, MINDY4, MKNK2, MLH3, MMP11, MPHOSPH9, MSH5, MTG1, MTREX, MTX3, MYL6, NCAN, NCKAP5L, NDRG4, NEU1, NHEJ1, NHSL1, NKPD1, NLRC4, NMB, NOG, NPL, NQO1, NRN1, NRP1, NSDHL, NUP43, NUPR1, NXF1, OAT, OGT, OLA1, OLFM2, OR2B6, ORC2, P2RY1, P4HB, PANX2, PARP11, PBXIP1, PDE1A, PELO, PEPD, PHC3, PHF24, PHGDH, PHYH, PIGBOS1, PIP4K2C, PKIA, PLAG1, PLK4, PLOD2, PLS3, PLTP, PLXNA3, PMEL, PMS1, PNPLA2, PODNL1, POGK, POLR2L, POMC, PPM1L, PPP1R15B, PRDX2, PRIM1, PRKAA2, PRKACA, PSKH1, PSMD2, PURB, PYGB, RABGGTB, RBBP7, RBM12B, REV1, RFC2, RFPL2, RGS4, RHBDD1, RIF1, RIT1, RMP64, RNF19B, RWDD2B, S100A10, S1PR3, SACK1D, SACK1G, SAP18, SCRT1, SDCBP, SELENON, SELENOP, SELPLG, SERBP1, SERPINB1, SERPINB6, SERPINI1, SFXN5, SH2D3C, SKIC3, SLC25A4, SLC35F5, SLC43A2, SLC45A3, SLC7A8, SLC9A1, SLFN5, SLIT2, SMPD3, SMYD4, SNAI1, SNX29, SOX18, SP1, SPDYC, SPEN, SPTAN1, SQSTM1, SRPK3, SRSF9, STAT6, STS, SULT2A1, SUMF1, SUMO3, SUPT20H, SYAP1, SYTL3, TBP, TECPR2, TERT, TEX14, TGM2, TGOLN2, TIMP2, TLCD1, TM7SF2, TMEM39B, TMEM45A, TMEM59, TMEM59L, TOP1, TP53INP2, TPI1, TPM3, TPPP3, TPRG1L, TRIM13, TRIM44, TRIM59, TRIOBP, TRMT10B, TSEN15, TSGA10, TSTD2, TTC39B, TTC8, TTN, TUBA1A, TUBA1C, TUBB2A, TUBB4A, TUBB4B, TUBB6, TUBE1, UGDH, UROD, USP37, USP40, VAMP2, WDR44, WDR47, WDR76, WDR89, WIZ, WNK4, WWP2, XBP1, XXYLT1, ZBTB37, ZCCHC12, ZCRB1, ZFP36, ZFP36L2, ZMAT2, ZNF121, ZNF263, ZNF397, ZNF425, ZNF451, ZNF484, ZNF562, ZNF581, ZNF678, ZNF74, ZNF771, ZNF804A, ZNF805, ZNFX1, ZSCAN12, ZSWIM3, ZSWIM4

Column: 41467_2026_79055_MOESM10_ESM.xlsx-Fig_7-Unnamed_38
Genes (122): ABHD15, ABI3BP, ADCK5, ALDH1A1, ANAPC16, APOLD1, ASPHD1, ATG16L1, ATG2A, ATP2A1, BAG3, BAIAP2, BCL2L12, C1RL, CCDC92, CD40, CDC25B, CDH3, CDT1, COL9A3, CRYGD, CRYL1, CSNK1G1, CSRNP3, CSTB, CYP27A1, DCAF17, DCTN5, DNAH14, DNAJC18, DONSON, DROSHA, DTL, EFCAB5, ELAPOR1, EMC3, ERO1B, EXOSC9, FRAT2, GAD1, GATA2, GFM1, GNA11, GRK5, GTSE1, HAS3, HBS1L, HELLS, HTRA1, HUNK, IFIT3, JUND, KLC3, LAMTOR2, LIF, LIN52, LMNA, LRIG3, LRPAP1, LRRC8C, LRWD1, MAFG, MAP2K5, MCL1, MCM5, MMP2, MMS22L, MOB3B, MSX1, MTHFD1, MUTYH, NEIL3, NHLH1, NOTCH2NLC, NR3C1, NSUN5, NT5C2, OASL, PALM2AKAP2, PCLO, PCYT1B, PIAS3, POLR3D, PPM1D, RAB11FIP3, REL, RNF217, RSRC1, SARS1, SAT2, SEC31A, SLC22A15, SLC3A2, SMARCE1, SNN, SOCS4, SP6, SPIN4, SRF, SRGAP2C, SRR, SSBP2, ST7, STYK1, SUGP1, TBCK, TRAFD1, TRIM32, TRMT9B, TSPAN11, TZMP1, UBFD1, UNK, VPS72, VWA8, VWCE, WDR37, XPNPEP3, ZFAND1, ZNF443, ZNF620, ZNF695

Column: 41467_2026_79055_MOESM10_ESM.xlsx-Fig_7-Unnamed_39
Genes (16): AQP1, CCNG1, CFAP119, CFAP70, DHRS13, EXPH5, HMGCLL1, MBOAT1, MGME1, PACS2, PNPLA7, SAMD15, SNPH, TAFA2, TEX22, WNT9A

Column: 41467_2026_79055_MOESM10_ESM.xlsx-Supp_Fig_2-Unnamed_1
Genes (10): CAPN1, CAPN10, CAPN12, CAPN15, CAPN2, CAPN5, CAPN6, CAPN7, CAPNS1, CAST

Column: 41467_2026_79055_MOESM10_ESM.xlsx-Suppl_Fig_6-Suppl_Fig_6a
Genes (20): AMOT, CS, CTTN, DNM2, DPP3, LTA4H, LYPLA1, NASP, NME1, RNPEP, RPL29, RPL35, RPL35A, RPL8, RPS11, RPS25, RPS4X, SERPINH1, SPCS3, SRSF7

Column: 41467_2026_79055_MOESM10_ESM.xlsx-Suppl_Fig_11-Suppl_Fig_11b
Genes (25): ADAMTS1, CDK1, CEP85, GADD45A, INHBA, MATR3, NRDE2, NUPR1, PMEPA1, PTEN, PTGFR, PTK7, RPL13A, RPL26, RPL27A, RPL31, RPS10, RPS14, RPS25, RPS6, RPS7, SMAD7, TERT, TRAF6, XIAP

Column: 41467_2026_79055_MOESM10_ESM.xlsx-Suppl_Fig_11-Suppl_Fig_11b_1
Genes (25): ACTA2, CCN1, CCN2, CDH1, CLDN1, CYP1A1, EGR1, EGR2, EHD1, FBXO32, FOS, FOSB, FTL, IFI6, IFIT1, IFIT2, IGF2, IGFBP4, LOX, NLRC4, PLK2, PLOD2, RPL3L, S1PR3, SGK1
